Gene lists read by software from the paper's tables and supplementary files (Rummagene). Names were converted to human gene symbols, whatever the organism studied; row order is not kept.

Genes (1949): CNOT10, NUP133, CASP8, SPA17, ACTR10, BARD1, FXN, IKBIP, ZNF695, FBXO5, ZBTB24, DTNBP1, SLC9A6, KPNA3, RFC3, CCDC77, NDUFAF2, CENPV, CDC16, KNSTRN, DDX46, FAM149B1, AATF, TAF1A, PSTK, HSPE1-MOB4, COA7, KCTD14, STK4, WARS1, B3GLCT, HSP90AA1, SLC4A1AP, E2F7, ATP6V1E1, TIPIN, PTBP3, USP1, STAG1, ORC2, RAI14, QTRT2, MTFMT, PRDM4, AKT1S1, CENPS-CORT, ASAP2, AKIRIN2, SUPT16H, IFT56, THAP12, GCLC, BRME1, HOXB2, ZNF275, TPP2, NABP2, ZFP69, NCBP1, NUP205, KDM2B, ALG2, CDCA7, STRAP, ALDOA, TFRC, NAPG, DNTTIP2, CSRP2, TBPL1, PHF23, OIP5, SET, PAF1, DDX52, IFI16, COQ10B, SLC5A7, RUFY2, NFE2L2, LRRFIP2, ZBTB39, ZC3HC1, GEN1, LNX1, PHF7, ASPH, NOP14, MLH1, MTHFD2, FUOM, SLC25A32, HERPUD2, DHFR, HMMR, C1GALT1, HRAS, ARHGAP18, BEND4, PLIN2, GTF2H3, SYT16, TTLL12, KPNA1, LEMD3, SENP1, UXS1, ZYG11A, ARMC8, BNIP1, LIN54, EML4, PRPF4, XRCC6, LMNB2, TMED2, SMC1A, TTC5, DOCK4, CCT4, MID2, LIMS1, RIOK1, WASHC5, SAFB, CCNB2, ABI3, TSLIG3A, TIMM23, ANLN, PDSS1, KPNA4, MAZ, LSM1, NDUFAB1, GTPBP4, HMGA1, CHAC2, NDC80, ARHGDIB, THBS4, BZW2, CDC123, MAP3K5, BORA, GPCPD1, WDR12, DYNC1LI1, PRR4, NUTF2, PSMB7, SMPD2, MCCC2, TMEM267, METTL16, ARF6, RCL1, LUZP2, MAD2L1BP, CHIC2, UBE2C, RPL7L1, ETV5, ANXA3, ME2, RAD51C, CENPF, NLRX1, MGME1, ZNF724, VCPKMT, SNUPN, PPIL1, SLC2A3, SAAL1, CALM2, POMP, CDC25A, NGEF, UBXN2A, CLGN, SNAI2, TTF2, NUBP1, NKAP, ERI1, UIMC1, TOX, MORF4L2, DAXX, PPP1R11, FAR1, CCNE2, UBQLN1, NUP54, SAMD4A, YJU2, SRSF1, PPP1R8, COPS8, PTGES3, RFX2, CKAP2, TOMM6, PLLP, KDM4D, LRR1, CRKL, ESCO2, PCDH10, CEP55, FAR2, XRCC4, IDI2, E2F3, EHD4, NCAPH, MTMR12, CHD1, MELK, UBAP2, TCF3, CINP, CIP2A, COX5A, RPSA, ERLEC1, PLOD2, CCNYL1, RTF1, SMC2, CENPQ, KIF14, MACROH2A2, PDCD10, NT5C3B, PTRH2, MRPS34, SYNCRIP, CENPW, TRAPPC1, MTFP1, FANCD2OS, TRUB2, DDAH1, BRIX1, PSMD11, GNG12, MCL1, CDCA2, SNRPE, TIPARP, RIOX1, SEC23A, PARN, AZIN1, MSH2, CXorf38, RBMX2, SNX7, ZNF311, IVNS1ABP, ABCE1, COQ3, MYL6, TSN, DDI2, XRCC1, ADSS2, UBB, WDR43, NDRG1, RBMS1, NOLC1, AGO2, DBF4, MTERF3, CENPH, SPDL1, CRK, PBDC1, PFDN1, PDAP1, TCP11L1, TEX10, CENPE, BTBD10, URGCP-MRPS24, EIF5B, SEC61B, MYOZ3, F13A1, SRD5A1, TUBA1B, CENPU, DRG1, AFG2A, CHCHD5, CDC42EP3, FRG1, NEDD9, SHROOM2, HAUS1, FARP2, WDR36, SIN3A, SPC25, DYNLT1, ZMPSTE24, SNRPA, CDK1, CTNNAL1, NUDT15, WDR82, SAMD12, GPI, TNS3, ANAPC10, ADIPOR1, FBXO8, TOP1, LSM2, EPAS1, SP2, DEPDC1, MYBL2, GNB4, RGS5, SULT1B1, NOP10, CDCA4, EIF4G2, IGF2BP1, TIMM17A, PRKAR2A, ZC3HAV1, FLOT2, TDP1, ILF2, RRM2, POLR3F, C5orf22, TAF15, PSMD12, HPS3, TMED8, PITPNM3, ENO1, TMCO1, EIF1, GTF3C4, CDC6, TGDS, CCDC59, CEBPZ, NASP, CLPP, H3-3B, GATAD2A, C1QL1, WAPL, MIGA1, HEATR4, PARP2, SAPCD2, CENPN, SGIP1, RAB27A, PSME3, DNA2, RRAGC, NDUFB6, BCAS4, HNRNPH1, SNRPD2, FBXO33, NANP, PSD2, TRIT1, ESD, PFDN6, PINX1, UCHL5, CD82, SGO1, DDX20, GSR, PFKFB3, NDUFC2-KCTD14, SP100, TES, PIMREG, REEP3, ENPP1, MAPK14, SLC25A13, USF2, TXNL4B, CLIP1, C4orf36, FIP1L1, GNPDA1, KCTD9, ENO2, FOXK2, ZNF850, RSPH10B, KPNB1, MPHOSPH9, UTP3, SSBP1, STIL, HSPA13, YWHAH, GAPDH, KLF9, RFX8, CHCHD2, WWC1, ROMO1, DNAJA1, RANBP17, RAB39A, CEP72, POP4, DTD1, ABCC4, C7orf25, TMED7-TICAM2, GRAMD1C, CCNA2, API5, DIRAS3, PPP2CB, GTF2B, UBAC1, RAB3GAP1, GNPNAT1, MTHFD1, GOT2, HYLS1, PAK1IP1, RINT1, ENTPD7, ARPC5L, GLTP, MCM3, MYC, ANKRD28, KNTC1, TPM4, TIMM10, SLC33A1, SEC22B, FABP4, UTP18, UAP1, MATCAP2, KIF23, CSNK2A2, ORC6, CHEK1, CCNE1, PLEKHM3, GFM1, BLOC1S2, R3HCC1, EIF2B2, CPNE7, MAK16, WRN, NETO2, ZBTB25, PWP1, DYNLL1, GSK3A, ITPRID2, SEC23IP, PCLAF, NOAZFP, PPP2CA, NEK2, TGIF1, UGDH, LDHB, FRMD5, POLR2F, FAM168B, MYBL1, PAWR, BAZ1A, RPUSD2, CA2, ZNF407, NT5DC1, FAM120A, UTP14A, NOP16, RNF152, CENPI, TMSB4X, PARK7, FASTKD2, NUP155, FRYL, SRSF7, C1orf198, MZT1, PAK1, CCDC167, GPATCH11, CKLF-CMTM1, SAMD5, HEATR3, SNRPC, TOMM34, ARF3, CALD1, TAF13, TMX3, MRPL17, HASPIN, C6orf132, STEAP1, ATP13A3, FBXO7, PRMT6, LPP, ENOPH1, C22orf39, LCLAT1, CLTA, SNRK, MRPL46, PSMD4, GORASP2, DHX15, PHAX, FKBP1A, PRIM2, DCAF13, CIAPIN1, KPNA2, TMSB10, GATC, WIF1, COPS9, HYCC1, RBPJ, CPAP, TRAF3, IQCB1, PQBP1, BHLHE40, TRIP13, F2RL2, MRPS7, CNTNAP2, METAP1, DERA, CRIP2, RAP1B, TMEM141, RFC5, ATP6V1C2, CDC26, BICD2, RSU1, WDR33, MDM2, MYF5, PRMT3, GNA12, CISD2, SH2D5, NUDT19, TTC4, LYSET, SIX1, PRH1, BCAS2, AFG2B, SNRPD1, EMC4, XRCC5, APOO, PSMC1, FNTB, MRPL12, ACSL4, CHAMP1, EIPR1, EXOSC9, PRDX3, MRPL18, TIGAR, FADD, PAFAH1B2, SVIP, MIPEP, MRPL3, PEX3, RRAS, SDHB, MTCH2, PYURF, IGF2BP2, YWHAQ, LYPD6B, GRPEL1, NCAPG, PICALM, XPO1, XRN2, FERMT2, HNRNPA2B1, RFC4, ARHGAP11A, ATP11C, USP50, ZNF317, HMGN2, GARS1, EIF4E2, RAB31, PDGFC, TFB1M, VRK1, ZNF66, IPO11, DENND3, TCP1, TIMM8A, MSANTD3, MOCS3, SPTLC3, ZMIZ1, H2AZ2, SHMT2, HNRNPU, PSTPIP2, TBX2, SH2D4A, STK17B, MEA1, RNF185, ZSCAN5A, GTF2F2, LRP11, SANBR, WTAP, EMB, IRS1, BLVRA, DDX24, ERCC6L, ZNF433, TEX30, NIPA2, TTF1, RAP2B, COPZ1, DTL, MALT1, CORO1C, NAP1L4, ECD, MED29, SNAP23, FARSB, DNAI3, RGS7, PDCD5, LIN9, LOC127814297, RRM1, METTL5, NUP58, NOL8, CEP192, ELAVL1, HSPD1, HTATSF1, UBA6, ARHGAP4, BST1, TUSC1, MMACHC, H1-10, RRP8, GEMIN2, GNAI3, LGALS8, MED1, PPIH, SLC38A1, HSPE1, TMEM14B, ZNF101, RPS26, MCFD2, SACK1D, IPO9, ABCB10, KBTBD2, TSFM, PRR15, FASTKD3, PFDN2, C9orf78, LGR5, POLA2, ELL2, KIF20B, TGS1, SEPHS1, SNAPC5, TPX2, ACTR2, OVOL2, ZSCAN25, ZNF749, WEE1, CCT2, LAPTM4B, BAIAP2L1, PSMA2, MORC4, GINS3, MRPL20, UTP25, ZNF732, XRCC2, CDC42SE1, NARS2, CEP78, RABGEF1, CHUK, MRPL47, PIK3CB, H2AZ1, MEOX2, PSMD5, CGAS, NME1-NME2, RBM14-RBM4, STX10, TMEM237, PBK, SPDYE3, ZWILCH, ATF1, GPR37L1, MRE11, TMEM231, POLR1B, PARVA, NIPA1, AHR, OGFOD1, NTAQ1, ATIC, RMND1, LIPG, OXCT1, DCLRE1A, DNAJC25, APLN, DRAP1, CDK7, SLC25A17, STK17A, AKAP12, PDZD8, FAM107B, KDM6A, HNRNPA0, HNRNPK, LANCL2, FLVCR1, HNRNPUL1, CEP41, C9orf40, RMI2, TM4SF1, SSU72, POLE3, CDC42BPA, CNOT11, MRPL22, CKLF, FIRRM, LCMT2, FANCB, TPR, MAML1, RECQL, POC5, WDR3, ZGRF1, NGRN, NUP153, UBE2L3, DROSHA, SKA3, RAB7A, EARS2, ALMS1, CDKN2C, HSPBAP1, CPPED1, DCBLD2, GHITM, MTRR, PSMB1, DNAJC21, TARDBP, RPF2, SPATA21, LPCAT2, MASTL, SLC25A21, BCOR, XRRA1, MCM9, SLC39A8, ACTL6A, PLEKHB2, UGCG, ASH2L, IMP4, MTRFR, OPA3, SLBP, PSMD7, HNRNPM, VIM, KIAA0586, DAP3, NDUFV2, GLUD1, AKT3, PYM1, MAPKAP1, PTPN3, GTF3C3, GBP3, S100A10, NCAPG2, RCAN1, AMPD3, SDE2, SCCPDH, KLHL42, MCTP1, ZMYND8, FOXM1, PTS, HEATR5A, ACOT9, ZNHIT6, HAUS6, GMPS, TBC1D9, SS18, MED19, RBM17, CILK1, MTFR1, ALG9, LYAR, TMEM11, DFFA, AKT1, MIEF1, IDH3A, ATAD5, PKM, RRP1B, BLTP3A, EIF3A, SELENOH, TWF1, GPN3, GNL2, MYL12B, HLA-B, ALCAM, NUDCD1, TMEM256, ISY1, KIFBP, LUC7L2, RUMY1, PHACTR4, RACGAP1, RSPH14, SUGCT, TCTN2, SLIRP, FGL2, SNRPA1, MRPL11, TIMCC, HRH1, BUB3, MRFAP1, DCPS, GZF1, POLD2, NECAP1, WDR41, TICRR, PRR13, GJC1, CTNNBL1, BCAR3, WWC2, UHRF2, NDFIP1, NUP160, PSMD14, ARL13B, TRMT112, NUP37, OTULIN, AIRIM, SLC38A9, RAB43, QPCT, UBE2A, PLRG1, MRPS16, PITX1, SKA1, TFB2M, GLRX3, BEND3, ALG14, ARHGEF26, TXNDC17, PIGA, TM9SF3, CEP295, NUP50, UTP15, NALF1, SCLY, CCNH, ETV3, KDM1A, DDX19B, FMN1, C5, LTV1, BAK1, STC1, MTMR6, SLFN12, ACTR3, HSPA9, CPOX, SEH1L, GOSR1, COPB1, FAM219A, ZFP64, TXN, TOPBP1, CMSS1, CEP20, MICOS10, FAM91A1, ATP1B1, ACTMAP, PRDX1, APTX, BAZ1B, COP1, HACD3, SLC16A14, PARPBP, TMEM128, POT1, ELOA, EED, KANK1, RIMS1, KIF9, PIGY, ZNF85, POLE2, BCL7B, HOXD11, CEBPG, CCDC12, RP2, PRMT5, HMGB2, RPF1, NAA15, TMEM209, RAC1, TRAF3IP3, PRR5L, MIS18A, LIMA1, PARL, PET117, TWIST1, CDCA5, FGF1, TSR1, GSPT1, LMAN1, MRPS18A, C1orf74, LRRC20, ATAD2, MRPL16, AP1G1, SLC16A6, CTNNB1, SWAP70, CCT5, TARS1, NEK7, PRIM1, EXOSC3, TIGD6, PDS5A, ANAPC1, MKRN2, HAT1, PMF1, FOSB, HIRIP3, FUBP3, MRRF, NVL, PPDPF, NUS1, ADK, GRB2, ZNF93, PCNA, KHDRBS1, PSMB2, TRIB1, GPD2, MCTS2, GAP43, GDI2, BUD31, PLS3, LINGO2, SLC35G2, POLD3, MCM6, THOC3, REPS1, PRPF31, CACYBP, SGO2, SPRYD7, CUL1, DHX9, RPP40, TBC1D15, HMGB3, CCDC18, GTF3C6, LIN52, CNR1, EIF4H, SCO1, PIGK, PHLDB2, SSR1, ARL6IP4, CHEK2, STARD3NL, MED17, CFAP298, MBD2, RAD51AP1, JADE3, GGNBP2, GREM1, ZCCHC17, BDKRB1, NDUFAF6, UBXN8, KNL1, WDR76, MCMBP, DIAPH3, PLAA, TRIM21, APOBEC3B, RNF4, LSM4, MTBP, HNRNPD, PPAT, H2AJ, TTL, ATL3, RAB5C, ARHGEF12, VEPH1, SZRD1, METTL2A, BRCA1, CUTC, SEC31A, CMTM4, SHLD2, ATF6, ZPR1, CNIH3, TTI2, ID3, EBPL, SELENOK, PHF20, MFAP2, DDT, MND1, PLBD1, THRAP3, TMPO, SEMA3C, KXD1, KIF20A, POLR2I, LHX5, AP4E1, AURKA, SLC2A1, EPB41L4B, NUP43, CSNK1A1, TPGS2, CDT1, RAD23A, POGK, CCDC85C, NRGN, PSMG1, NSMAF, IFT25, NSFL1C, RARS1, SNAPC1, MAGOH, SS18L2, CHP1, SMURF2, INCENP, CSE1L, DCTN2, ARID3B, LMNB1, DDX21, LEPR, UBE2F, SH3TC2, TRIM32, HNF1A, OSBPL10, CCT8, MAP1B, CHST8, HNRNPAB, TDRKH, POLQ, CDH6, RBBP7, RNF115, HIVEP1, TGIF2-RAB5IF, ZNF544, GNL3, EEF1E1, SNU13, MPP7, C8orf33, MIS12, ZNF576, TRIP4, MCM8, SPCS3, PKNOX1, MRPL57, CPA4, HIPK2, ICE1, SRSF4, ATP6V1E2, KIF11, ISOC1, EID2, WSB2, MAPK9, PRAP1, RASA1, C9orf43, AMD1, ZW10, NRF1, VDAC3, MAGOHB, JADE1, DHX57, FDX1, MRPL48, LDHA, PTTG1, PSORS1C1, LCP1, RANBP2, ERVMER34-1, LPGAT1, INTS14, HEATR1, KIF5B, CSTF3, TMX1, LRATD2, MIS18BP1, CD24, FRAT2, HAUS8, PES1, SLC25A33, TGFB1, PTPMT1, AK2, TXNRD1, GART, WDPCP, FANCD2, DEPDC1B, DSCC1, MDFIC, PKN3, TMEM119, PARP1, TMEM177, PER3, PA2G4, MAML2, PALB2, SDC2, PSMF1, KIF18A, ZNF398, UCHL3, HSPA14, NUMB, AK6, APIP, WDR75, CDKN3, ZMAT5, KATNAL1, PUM3, SFMBT1, INPP5F, LPAR1, TMEM87B, TMEM54, THOC5, CDK12, CDCA7L, RNF182, FAU, MCM2, GATA6, EFHD2, PATL1, AOX1, SH3BGRL3, ADAM9, SART3, NCAPD3, HOXC8, WASF2, UTP4, IFT22, SRGN, POLR2J, SPRING1, ZNF853, ZNF670, BLOC1S4, RBM45, TRH, C1QBP, PAFAH1B1, CAV2, PEAK1, BRAP, NMT2, PARD6A, ORC1, RBM15, HMGB1, TMEM126A, WDHD1, RAD51, ZNF90, DNAAF5, PATZ1, STK24, RPS6KA1, ARMCX5, CHDH, EZR, MRPL44, CHLSN, MRFAP1L2, NCOR1, HIF1A, PDK3, GRAMD2B, ADNP2, HJURP, GPR39, GINS2, MRPL51, KCNK2, EIF3D, COPS3, USP31, NFIC, MCTS1, CCT6A, TTI1, STK33, MGAT4C, PSMD8, DDIAS, CDC25C, SORBS2, DDX47, CCDC15, NHP2, ODC1, DPP10, PRADC1, PGM3, PLXNA4, NOPCHAP1, LRRC8C, RAD54B, ASAP1, HELLS, MAPK1, SRPK1, ANKRD18B, RHOBTB1, CHMP7, UBR7, DBR1, RBMS2, HPDL, RPL39L, RMI1, RRP36, FMC1-LUC7L2, TGFBR1, FIGNL1, APPL2, FERRY3, BEX1, DMAC2, ARPC2, PSMG2, HABP4, KIF2C, HACD2, RAB11FIP1, HNRNPF, ZNF551, DENND5A, OSER1, ATF4, XPO7, GTF2E2, GPT2, TLR4, EMC6, AP1S1, ARG2, SCLT1, SRFBP1, KAT7, EFCAB11, RNF220, MED10, ANKRD1, ZBTB2, FN3KRP, WNK1, VIRMA, IMP3, KCNK5, FSTL3, SNRPG, MAIP1, AGK, PAICS, TMEM107, PIGL, CALM1, SLC4A7, SNRNP40, CNOT9, CFAP263, BCL10, POLR1F, BAG5, DGKH, IL1R1, SMYD3, POLR2D, SKIC3, ARL2BP, ZNF587B, SIRAL1, CTXN1, PTMA, USP7, BICC1, SRRM1, ZNF777, SSH1, UGT8, NUFIP1, CBL, SLC26A2, PRPS2, RNF187, CENPK, ACAA2, PANX1, POLR1E, LUZP1, GRTP1, EIF2S1, ALG5, SLC16A3, CHAF1A, NUP35, PTK2, SLA2, MRPL37, GLIPR1, ARL2, DLGAP5, PITPNB, ATG5, KCMF1, NDUFAF8, WIPF1, SPINDOC, UMPS, CTR9, ORC5, PPIA, ABT1, GINS1, ATL2, IFRD1, SNX9, PRR11, BUD13, MRPL53, DCLRE1C, CKS1B, WDR53, POLA1, EIF2S2, SSB, POLR3K, CCDC34, NRBF2, HSPH1, WBP11, OGFRL1, VKORC1L1, ERF, SRP54, EIF3G, MIOS, RAB8A, RTN4IP1, PDCD2, NAP1L3, UBE2D2, DRAXIN, ZNF304, RBL1, ABRACL, NOL10, TIMM22, NSD2, ZWINT, BRCA2, PTPN14, PSRC1, C18orf54, CKS2, BMAL2, NOL7, NMB, EIF5, ZFHX3, DOCK7, PAK2, DCLRE1B, NEFH, SMAP2, ZNF816-ZNF321P, HNRNPC, MRPL13, KIAA1549L, GMNN, DUT, FARP1, ATG3, NUDT5, TTK, AIDA, GNB1, PTPN12, TBCC, PODXL, TYMS, RPP30, ERVK3-1, CHAC1, UBA52, NOG, TFEB, CS, MYH10, ID1, MAD2L1, GSTCD, FAM120AOS, GALNT13, PPP2R2A, ARPC5, SRBD1, GBE1, USP39, SKIL, TRMT6, CKAP2L, SPRED2, LDLRAD4, IMPDH2, GGH, SNX30, SLC25A5, BIRC5, SSRP1, COMMD9, MNAT1, TADA2A, CWF19L1, E2F6, CPSF3, PUS7, COL8A1, HOXC10, RANBP9, CAST, SMAD7, USP10, NUP107, ARFGEF2, RASGRF1, RHPN2, GAR1, TRIM59, NDC1, PPP1R14B, RHNO1, RHOA, STC2, FADS1, RSRC1, IRAK4, GTF2H2, GPRASP2, C5orf34, RAB29, HAX1, IWS1, NUSAP1, TICAM2, EEF1AKMT1, OXSR1, BUB1B, BLM, MAFF, MCM4, ERH, CMC2, RFC2, ZBED4, HCFC1R1, MYB, PTGS2, DKC1, ASPM, MRPL39, NRG3, AHCTF1, SERTAD2, MTMR2, IMPA2, MBOAT1, CTTNBP2NL, AAGAB, DPYSL2, ZNF215, EZH2, PTCD1, FSBP, NCR3LG1, RUMY2, PPP2R1B, CDKL1, KNOP1, MRM2, PRRX1, PAXIP1, GINS4, LDOC1, DDX18, SFXN1, ZBTB38, RNF20, ZNF114, FEZ1, SSR3, PRPS1, KIF15, THEM4, PDP2, GABARAPL1, ARF1, UBE2Q1, CLSPN, RFFL, ZNF200, ME1, WDR45B, PEX7, RCC1, PPWD1, IFITM2, PNMA1, KHSRP, ZNF669, DCXR, RANBP1, PACRGL, ARF4, LPO, PRELID1, ARHGAP31, DDX3X, CCDC50, ZNF473, SMS, KARS1, RPA2, RNF168, ETF1, KIF4A, CKAP5, PHF5A, TPI1, KDM5A, EIF2B1, MYRF, FLT1, SCRN1, KLF2, TMOD3, ARPC3, GCNT4, PSMG3, IMMT, SAP30, RSPH10B2, USP48, CEP76, TAF5L, EIF2AK4, VPS37B, PSMA6, SCX, NCBP2AS2, PFN1, ARSJ, PGM2L1, MRPL15, VRK2, SLC16A7, ALKBH1, MKI67, RIC1, GATAD2B, KLF10, PNO1, DUSP12, MRPS23, PYROXD1, CEP128, CTSV, PRPSAP2, PHB2, CPSF2, MTDH, NME1, ITGBL1, MRPL58, TOP2A, RNASEH2B, LOC102724428, C19orf53, PGM2, NKRF, DPY19L1, TUBG1, SPCS1, PRC1, RHEB, CAMK2N2, COQ2, NME2, CCNK, CEP152, STK35, CD9, CAPN12, EXOSC6, TIMM21, TAF1B, LSM10, SMU1, GCLM, COPRS, PCMT1, MCF2L2, ERO1A, CHAF1B, AP2B1, ATXN1L, CDKAL1, NTM, AHCYL1, PCGF6, PSMD6, CCNB1, CDV3, ZNF367, NIBAN1, ANGPT2, RBM22, POSTN, CDK6, CDC42, FABP5, RAD1, RTCA, ACTG2, ZNF511, PTP4A1, AMOTL1, SLC25A15, FCF1, HAUS2, RNF19B, RPA3, CNOT1, SFPQ, NUF2, MSH6, NAE1, SMC4, BUB1, MCM10, NUCLEOLIN, CCDC81, ZIK1, PRXL2C, DDX1, UBA2, RAN, BTG3, JPT2, SERPINB8, RBBP8, NLN, PLS1, MBNL1, FAM111B, NEIL3, PCBP1, IK, HP1BP3, TBP, CUL2, BZW1, RAD18, CMTM6, SLC11A2, TM2D2, ECT2, ST3GAL6, CLASP2, PSMA3, ZFP36L1, NMD3, SLC39A6, GET3, BNC1, CPEB2, B3GALNT1, E2F2, NAA35, HPRT1, PSPH, METTL2B, IPO5, NIF3L1, RBX1, SCAF4, PRNP, GPN1, MREG, NGDN, MMS22L, ITGB1BP1, CEP135, MT1X, NUP88, DCUN1D5, FGF14, MRPL54, YWHAB, NOP58, NUDT10, CAPNS1, TRABD2A, PRKDC, CHCHD4, LOXL3, PSMC2, SMIM13, SAMD3, GLOD4, SEC22C, PSMA1, MCUB, ERCC6, PRKAA1, EEF1AKMT2, SNW1, B3GNT5, NAA20, NAMPT, SLC1A4, NIP7, PDE3A, SRR, SLC16A1, MED6, PSPC1, EXO1, TNFAIP8, HERC3, SDCBP2, GINM1, USP14, HOXC6, COCH, LOX, MRPS15, UBE2I, CNTN6, PTPN1, CCDC150, SEC11C, ELOB, CCDC124, MRPS10, PLK4, SYN3, LAMP2, LYPD6, PLPP4, HDGF, FBL, TMTC3, VPS35, ARL6IP1, AFDN, CASK, NARS1, SMCR8, PPM1D, HMGXB4, NCKAP1, NEMP1, GPATCH8, CA12, TFPI, HIPK1, SRI, UBL4A, CENPS, CIAO2B, MRPL23, RBBP5, PGAM1, RPS6KA3, DUSP1, HSPA4, SETMAR, NOC3L, SMC3, ADAM10, SNRPF, TRAPPC3, ANP32B, UBAP1, VDAC1, FNDC3B, FGD5, HAUS4
Column: elife-76649-supp1.xlsx-18_FILT-0_2-cluster-10-ensembl

Genes (1948): CDH6, RPA3, LMNB1, RAI14, SRSF1, NAPG, DDT, METTL16, TFEB, ARF4, ARPC2, COPRS, NT5C3B, UCHL5, C1QL1, ECD, BARD1, ALCAM, SANBR, WIF1, SSB, IFT56, POLQ, RMI2, SMC2, ANAPC10, CEBPG, ATF6, MYL12B, COCH, POGK, ZNF215, NAP1L3, UBAC1, XRN2, CDC16, MTFMT, CPPED1, CDCA2, CASP8, CENPI, HNRNPK, APTX, TOMM6, BAZ1A, COQ3, LYPD6B, GAR1, MORC4, RAP1B, COPS3, ADSS2, PRNP, EIF5B, POLR2F, PRKAR2A, KNSTRN, CEP135, HSPH1, SAP30, SCRN1, WNK1, MED1, DOCK4, MRPL54, CHAMP1, DEPDC1B, NUP88, MDFIC, UBA2, EXOSC3, WDR33, ASPH, CCNE2, EID2, EARS2, ELAVL1, ANKRD28, CEP76, RBM45, RAB8A, SLC35G2, ENO2, MTERF3, CIP2A, SLC38A9, ITGBL1, FIRRM, FERRY3, ITGB1BP1, PRELID1, CSRP2, SENP1, HP1BP3, NARS1, MEOX2, LIPG, CDC25A, HIF1A, ELL2, RBBP8, GALNT13, MDM2, PATZ1, MRFAP1, TGIF1, PFN1, ZBTB38, BLVRA, SH3TC2, PRPSAP2, ANKRD18B, RRP8, CNOT9, PLPP4, DENND5A, TM4SF1, ISOC1, NSMAF, TMEM267, GTF2F2, CMSS1, HSPA13, C5, RANBP17, CDKN2C, FAM120AOS, NUDT5, EMC6, CDKAL1, ME1, KIF4A, CD24, C6orf132, WDR41, ARL6IP4, HRAS, VPS37B, ARPC5, UTP18, SMU1, TIPARP, SAMD4A, HAUS6, TFB1M, TTLL12, TRIT1, CENPE, MYB, RASA1, POMP, CCNK, FBXO5, CTXN1, MRPL57, PLS3, ZNF114, PSMA6, SNX9, PTPN12, ZMAT5, ANLN, RAD51, HEATR1, MRRF, MAPK14, SIRAL1, XPO1, UIMC1, CENPU, CKS1B, CHDH, ZFHX3, GTPBP4, UTP25, QTRT2, PDE3A, CDCA5, CMC2, EXOSC6, GINS3, ISY1, LPCAT2, BUB1B-PAK6, BUB1B, MCM10, CHUK, KPNA1, NUDT19, PSMB7, MLH1, RAB39A, ATP11C, MBNL1, CXorf38, MYL6, MCM9, MAD2L1, PPP2CB, PRXL2C, VDAC1, LIN54, NUP58, GTF2B, FASTKD2, ZNF407, AIDA, RRP1B, EZR, SPINDOC, MRM2, ARHGDIB, TARDBP, LCMT2, RRM2, OGFRL1, RSPH10B, APLN, HPS3, ELOB, DDX19B, HERC3, KIFBP, CEP20, UBA52, STK17A, AP2B1, CCNYL1, LSM1, USP39, SWAP70, IMP3, PARPBP, PLEKHM3, TMOD3, CDKL1, SMC3, GRTP1, PPDPF, RACGAP1, CTR9, USF2, SNRPE, ACTR10, R3HCC1, FUBP3, S100A10, LRRC8C, TFRC, ENO1, SACK1D, PARP2, SPRING1, POT1, CDV3, POLE2, SORBS2, SLC2A1, HOXC8, EXO1, LYPD6, CCT4, RBMX2, SNRPF, RIMS1, TTK, MORF4L2, SFMBT1, NDUFAF2, PSMF1, TTC4, NOG, NUP50, API5, PAK1, PSMG1, TGFBR1, KDM5A, RHEB, KATNAL1, PLS1, RPA2, ZNF367, TDRKH, BAZ1B, H2AJ, RAB43, ALKBH1, RTCA, PAFAH1B1, CEP128, TMEM119, RNF152, STARD3NL, CLIP1, NUP133, GMNN, TTI2, WTAP, EMB, NSFL1C, CA2, TCP1, FAM91A1, MATCAP2, ZNF304, ARF6, NCKAP1, SLC25A15, CCDC15, SLC11A2, SNAPC1, ITPRID2, PET117, MRPS7, PKM, RSPH10B2, CPSF3, MRPS10, IVNS1ABP, CNR1, TRABD2A, RAN, AKT1, FANCD2, PSMD12, NAA35, IMPA2, CDC42, CNTNAP2, RPS6KA3, SYNCRIP, PCLAF, GNL2, METTL2A, BLOC1S2, PATL1, UTP4, DYNC1LI1, SMAD7, GLOD4, GLIPR1, TGDS, REPS1, CCDC124, NUP43, BCL10, PLK4, TRIM32, SLC26A2, SLBP, TIMM22, NLRX1, FASTKD3, PEX7, DNAI3, VKORC1L1, DHX57, DSCC1, PUM3, TEX10, ALG9, MFAP2, OXCT1, RAD54B, PSMG2, GTF3C3, POLE3, DCUN1D5, CCDC81, CKAP2L, MRPS18A, CEP72, CDK6, DDX24, SAAL1, AIRIM, AKT1S1, EXOSC9, MAD2L1BP, RMND1, BAK1, CDT1, SFXN1, APOBEC3B, PRMT3, CRIP2, ATAD5, CAV2, SMCR8, PKNOX1, NASP, NRF1, CBL, SERTAD2, NUP160, TWIST1, DPP10, KDM1A, SAPCD2, ABT1, COMMD9, ARHGAP31, FIGNL1, NCAPG, TTC5, MED10, MZT1, DNTTIP2, DFFA, PDAP1, CCDC50, PSMG3, PITPNB, SPDYE3, WIPF1, MACROH2A2, PRRX1, SLC5A7, THOC5, SNRPD2, MTBP, PRDM4, ACTR2, WDR75, RTN4IP1, NCAPH, ALG2, PRDX3, PLLP, ZNF473, PIMREG, MCTS2, AFDN, EFHD2, DRAP1, KPNB1, ABCE1, BRCA2, ZNF317, CTSV, DCXR, NUBP1, SLC9A6, LHX5, SAMD3, PLIN2, GPT2, ARHGAP11A, GPR39, TIMM8A, POLA1, C9orf78, TSFM, SMAP2, H3-3B, IDH3A, MRPL16, CUTC, TOP1, PSME3, SMPD2, SNX7, ERVMER34-1, RANBP2, NT5DC1, UBE2I, ECT2, GTF3C6, LUZP2, SCLT1, ICE1, LCLAT1, TOMM34, CEP295, DYNLT1, UBE2D2, DTD1, B3GNT5, HASPIN, PRIM2, TWF1, POLR3K, SEC22C, NEK7, PITPNM3, NALF1, MAP1B, PRKDC, RUMY1, SCLY, RFC4, TMEM209, PAK2, CTNNB1, TPM4, NDUFAB1, LAMP2, MCM2, NEDD9, ZNF200, FRAT2, RCAN1, C4orf36, UBE2C, KIF5B, F2RL2, GINS1, PPAT, APIP, LCP1, FADS1, CACYBP, AHCYL1, KIF20B, HCFC1R1, GCLC, MRPL46, RAB11FIP1, NME1-NME2, CEP55, VEPH1, STX10, NUSAP1, PDK3, WDR36, MKI67, B3GLCT, NDUFV2, PALB2, FLT1, ARL2, LSM10, PTPN14, CALM1, EIF3A, EZH2, EIF4H, PHB2, BRCA1, ZNF695, TTL, TSLIG3A, LRRC20, COA7, ATL2, MTCH2, PFDN1, HAUS2, SEMA3C, SDC2, ADAM9, TUBA1B, NETO2, OIP5, GART, UBXN2A, NKRF, POLD3, FRYL, E2F2, WDR82, NDUFAF6, GMPS, IK, PSPH, PRIM1, DDX3X, DRAXIN, SLC25A5, GNPDA1, ZNF749, PRPF31, YJU2, HERPUD2, PFKFB3, RNF115, XRCC6, TRIM59, OTULIN, GTF2E2, LYSET, ZBTB39, RFC2, EIF1, PRMT5, MEA1, SPDL1, PARD6A, FABP4, ATIC, XRRA1, CPOX, PSMC1, ZMPSTE24, GSR, ADIPOR1, TMX3, GDI2, RAB29, TMED8, IFI16, HNRNPF, NOL10, TBCC, RAP2B, DDX18, PRAP1, ARL2BP, TPX2, PWP1, UMPS, DHFR, RHOA, ORC5, KHSRP, CLPP, NCOR1, SGO2, ATF1, RPF1, BAG5, CNOT10, GNL3, DRG1, H2AZ1, PEX3, DDX46, NME2, SZRD1, ZFP36L1, PARL, SKA1, BUB1, TGIF2-RAB5IF, TGS1, HIPK1, C8orf33, SLC16A6, NUTF2, RPS26, SVIP, C1orf198, CDC42EP3, SLC39A6, ZBED4, LIN9, PFDN2, POC5, UXS1, PTRH2, CS, ARPC5L, ME2, CGAS, PTPMT1, FUOM, SULT1B1, FBXO8, NEIL3, ZNF85, DUSP1, C7orf25, ENPP1, PRR13, HAUS1, RASGRF1, CENPQ, NIBAN1, WDR3, IFITM2, GORASP2, NUMB, CKAP2, PTMA, JPT2, WASF2, NMB, MED17, CSNK2A2, PKN3, YWHAB, UBB, CHMP7, FAM120A, PSMB2, MTHFD2, PTBP3, ARID3B, BCL7B, TRMT6, PAF1, TPR, COPB1, STIL, SRPK1, CCT6A, EIF4G2, HNRNPC, CAMK2N2, MED19, UGCG, CHAC1, PDCD10, PPP2R1B, GPN3, ZSCAN5A, EPAS1, NCAPD3, KDM2B, C5orf22, HDGF, IL1R1, APOO, USP7, CCNB1, CPNE7, EML4, TUSC1, TNFAIP8, BRIX1, SRFBP1, PSMD6, LINGO2, BIRC5, KNTC1, KNL1, SLC33A1, SHLD2, HMGB3, ACTG2, BEND3, CENPV, FNTB, RABGEF1, DEPDC1, CDC26, NDUFAF8, RHNO1, PES1, MBD2, ANP32B, TBC1D9, HNRNPU, OSBPL10, CTNNAL1, RPP40, CPAP, SEH1L, CORO1C, MNAT1, HYLS1, YWHAH, PCBP1, PLRG1, ZC3HAV1, FEZ1, POLR2D, PFDN6, GOSR1, BRAP, KAT7, ATG3, GFM1, FANCB, BCAS4, DTNBP1, CEP41, CDK12, MGME1, GEN1, TIMM21, NKAP, METTL5, TIMCC, POLR1F, ZBTB2, QPCT, CCDC34, FOXM1, UBE2F, LUZP1, GSTCD, SART3, CCDC18, RP2, FAM111B, KPNA2, RGS7, IRS1, CNOT1, PER3, MKRN2, DDX47, RARS1, AATF, ANAPC1, AMOTL1, SNX30, ATG5, ACSL4, SAMD12, ATP6V1E2, DCTN2, TOPBP1, UTP15, RBL1, KIF20A, IFRD1, NUP35, FN3KRP, SKIC3, SNU13, SSH1, COQ10B, ALG5, RFC3, BUB3, ATP6V1E1, PSMD7, C9orf43, IGF2BP1, MRPL51, MRPL53, FRMD5, PSMD14, NCR3LG1, TRIB1, MRPL23, ASAP1, DNAAF5, CPSF2, CENPF, SIN3A, MRPL3, TPP2, MAPK9, MCTS1, TBC1D15, TARS1, ACTMAP, MIGA1, BHLHE40, KLF2, SLC25A17, RHPN2, ETV3, SNRNP40, PYROXD1, CEP152, PRR11, GAPDH, PANX1, TCTN2, FAR1, NDRG1, RBM22, DHX15, KPNA3, KIF23, BAIAP2L1, KANK1, NHP2, THBS4, PPWD1, KIF15, SNRPA, PQBP1, FAM107B, SLFN12, E2F7, ARF1, WSB2, NRBF2, SLC2A3, GBE1, POLR1B, NIF3L1, STC2, SRBD1, GSPT1, BLOC1S4, SNAPC5, TOX, ARL13B, ATP13A3, WDR12, CLASP2, SP100, ZNF850, MELK, TOP2A, AHR, NUP54, BEND4, PPM1D, RPS6KA1, MCM4, GPN1, UBAP1, HIPK2, HPDL, TLR4, VIRMA, AK6, ZNF587B, MSH2, NTAQ1, ZNF732, MRPL48, GGH, DPYSL2, HNRNPA0, CENPS, PPIH, HMGB2, NOP14, MCUB, NDC1, PIGY, SLC4A7, FLVCR1, IQCB1, TEX30, WEE1, DNAJA1, IGF2BP2, LNX1, ERF, UBL4A, SH2D5, SLC16A3, ZNF511, KCTD9, GNB1, MTHFD1, HSPA4, SP2, STAG1, SERPINB8, RANBP9, HAUS4, PSTPIP2, XRCC4, RBX1, ERCC6, LEPR, AZIN1, RCL1, ENTPD7, FGF1, HEATR5A, ZC3HC1, CKS2, USP1, TSR1, CISD2, EIF2B2, NGEF, CILK1, H2AZ2, CUL2, AKAP12, PRKAA1, POP4, BCAS2, USP14, TFB2M, TUBG1, EEF1AKMT1, PRR4, EIF2AK4, CCT2, RINT1, FAM168B, SNAI2, NIPA2, CMTM6, SHROOM2, CCDC59, KDM6A, SLC16A14, POLR2I, SET, MTMR6, MALT1, NUP153, TMEM87B, HAT1, AFG2B, NME1, ILF2, CKAP5, GATA6, DNA2, ZNF551, ZBTB24, PDGFC, LDHA, RPSA, MAGOH, RBBP5, LOXL3, STEAP1, NCBP1, WDR53, RCC1, RNF220, SMYD3, FRG1, RRAGC, GSK3A, LMAN1, ZNF93, MIPEP, MAK16, MRPL47, COPZ1, PARVA, FMC1-LUC7L2, EIF2S1, SEC23IP, MRPL12, CEBPZ, SRR, LDOC1, ZFP69, SELENOK, MYC, NOAZFP, ARHGEF12, NDFIP1, NAA15, TXNDC17, AGK, DAP3, SUGCT, TXNRD1, ID1, NTM, MRE11, THEM4, DBR1, RUFY2, SPRED2, E2F6, LPGAT1, HMGB1, SLC25A33, GLTP, ZNF724, BLTP3A, INTS14, CDC42BPA, KHDRBS1, RPP30, LUC7L2, OSER1, CCNB2, FAM219A, NCBP2AS2, RNF187, MTMR12, C1orf74, DDX20, MAML1, RMI1, NDUFB6, LRRFIP2, NEMP1, CFAP298, NUDT15, BNC1, SLC25A21, ZWINT, CIAPIN1, WWC2, GHITM, PLOD2, MAGOHB, GAP43, FADD, ID3, ASH2L, NGDN, WDR76, MCFD2, NOC3L, ARG2, USP48, NUP205, RBMS1, NAE1, SS18L2, RIC1, TTF2, THOC3, E2F3, ZNF669, AFG2A, ZPR1, MAZ, FARSB, PPP1R8, TFPI, REEP3, NLN, IMMT, MTDH, OPA3, ALG14, BRME1, RGS5, OVOL2, COL8A1, CA12, CCDC85C, ANXA3, TBPL1, VPS35, SCX, RNF20, KNOP1, GINS2, ZNF275, FSTL3, SRP54, DIRAS3, PRPF4, SEC61B, SGO1, RUMY2, NARS2, CDK7, ARHGAP4, ZYG11A, RFX2, MT1X, NRGN, TRAF3, FAM149B1, MYF5, SDHB, PA2G4, LAPTM4B, KCNK2, HTATSF1, TGFB1, GET3, CMTM4, PPIL1, CRKL, ACAA2, PHAX, ORC1, PUS7, COPS9, GCNT4, SSRP1, KPNA4, TM9SF3, NUDCD1, CDC123, PTTG1, LIMA1, SNUPN, FANCD2OS, KIF18A, WAPL, HACD3, DIAPH3, WDR43, CAST, GLRX3, CSNK1A1, DROSHA, PRMT6, RNF19B, AKIRIN2, MYH10, CTTNBP2NL, THRAP3, PGM2, FGF14, FARP1, RNF182, EFCAB11, EIF2B1, HRH1, HMGXB4, EIF2S2, ERVK3-1, TPI1, IDI2, ZNHIT6, LDLRAD4, ZNF816-ZNF321P, ZNF433, HELLS, LGALS8, SUPT16H, FNDC3B, OXSR1, KIF14, SS18, PGM2L1, ODC1, TMPO, SPA17, RAB5C, UTP14A, STC1, FAU, SSBP1, MIOS, SFPQ, RBBP7, CLGN, TTF1, SPATA21, CHCHD4, WRN, ARHGAP18, AOX1, LSM4, COX5A, PSORS1C1, SH3BGRL3, ARF3, MIS12, CHCHD2, GEMIN2, ARSJ, PPP1R11, PAK1IP1, PIGL, IPO11, DCBLD2, TMEM237, SPCS1, GINM1, DKC1, CENPN, ARMCX5, AKT3, UBR7, CPA4, TRAPPC3, KLF9, RAC1, SDCBP2, NUF2, EBPL, DDX1, HEATR4, PRDX1, PODXL, TRIP4, PHLDB2, RAB27A, SLC16A7, NFE2L2, NGRN, AMD1, HIVEP1, SCAF4, AGO2, YWHAQ, CKLF-CMTM1, LOX, LIN52, RFX8, PTPN3, CNOT11, TES, GATAD2A, RFFL, TXNL4B, FLOT2, MRPS15, HSPA14, RBM15, TNS3, PLBD1, PSTK, IFT25, GLUD1, EIF5, RRP36, LPO, GRAMD2B, BUD13, ZNF777, TIGD6, SAFB, CHIC2, HJURP, PTGES3, THAP12, CINP, CHEK1, PAXIP1, NUP37, AURKA, ZIK1, SNRPG, SPC25, USP50, TMEM11, PBDC1, SSU72, SGIP1, BDKRB1, CTNNBL1, IRAK4, FMN1, SLC1A4, GATAD2B, PCMT1, PPIA, MED29, SYN3, UHRF2, MASTL, NMT2, SMS, POLR3F, TMEM128, C1QBP, HOXC6, CALM2, PSMA3, BICD2, SNRPD1, TADA2A, LDHB, MRPL17, PDZD8, PAICS, TMCO1, SSR1, PRPS2, VRK1, HNRNPH1, ERI1, PAWR, PRADC1, DUSP12, SLA2, SKIL, ELOA, STK33, TMSB10, NEFH, NOPCHAP1, SNW1, DAXX, MCL1, SLC25A13, FXN, GTF2H2, LMNB2, MREG, VCPKMT, KCNK5, RBM17, ATAD2, SAMD5, SPTLC3, NAP1L4, ERCC6L, BLM, GREM1, SLC16A1, AP4E1, DUT, C5orf34, ASPM, RHOBTB1, GABARAPL1, ZNF576, RAD51C, PYM1, IMPDH2, LPAR1, MAFF, SEC23A, IWS1, GZF1, TMEM107, GRB2, NDC80, GPR37L1, FGD5, PRR5L, MRPL18, ROMO1, ESD, PPP2R2A, ANKRD1, PTGS2, HNF1A, TCF3, CHLSN, GRAMD1C, TMEM231, FBXO7, C22orf39, MRPS16, POLD2, LGR5, IKBIP, EPB41L4B, CCDC150, RECQL, UBQLN1, PSMD5, XRCC1, NOP58, GNAI3, PACRGL, FBXO33, DYNLL1, BEX1, PICALM, UTP3, EIF3D, BTBD10, GINS4, NECAP1, SEC22B, CFAP263, MYOZ3, SEC31A, TBX2, SLIRP, NUP107, TICRR, EED, ABCC4, DCLRE1B, INPP5F, SHMT2, ABI3, DCAF13, ZNF90, RPL7L1, ZNF101, GTF2H3, HNRNPM, GNB4, CDC42SE1, FGL2, CNIH3, KIAA1549L, ATXN1L, HOXC10, HSPA9, HNRNPD, TAF13, TM2D2, CPEB2, WBP11, IMP4, PSMD4, SEPHS1, ARL6IP1, NAMPT, TAF5L, CDCA7L, MCF2L2, CAPN12, DCLRE1C, CD9, MIEF1, CAPNS1, UGT8, NAA20, LIMS1, KIAA0586, PCDH10, MRPL11, WASHC5, ERLEC1, GBP3, OGFOD1, FIP1L1, TMTC3, H1-10, ESCO2, ZNF544, ZNF853, DNAJC25, BCOR, PSMD8, MCM3, SNAP23, TRAPPC1, NOLC1, ERO1A, GPI, TDP1, PHF20, CENPS-CORT, PSMD11, WDPCP, ZBTB25, MRPL39, EMC4, RAD1, XRCC5, GNG12, CSE1L, CLSPN, NOL7, XRCC2, MTFR1, GPD2, ARHGEF26, SNRK, NRG3, UBE2A, PTK2, DOCK7, TIMM23, RAD51AP1, METTL2B, PTPN1, CCT8, RNF168, KDM4D, MRPL22, PYURF, LYAR, PCGF6, NIP7, FARP2, ALMS1, HSPBAP1, PTCD1, APPL2, FAR2, NOP10, ZFP64, ALDOA, NOL8, HLA-B, CD82, VRK2, UAP1, CHAC2, RRAS, PMF1, NUP155, STK24, CCDC12, RSRC1, TIPIN, CDC25C, ZWILCH, C18orf54, BNIP1, AK2, UBAP2, CKLF, PSMB1, MRPL37, SRI, HSPD1, SMIM13, TCP11L1, NDUFC2-KCTD14, MTMR2, MID2, METAP1, PPP1R14B, CRK, HOXD11, TMEM14B, WWC1, NIPA1, URGCP-MRPS24, KXD1, LTV1, RNF4, TRUB2, ATP6V1C2, RAB31, TPGS2, CCNE1, MRPL44, GARS1, PITX1, RTF1, LANCL2, PGAM1, HABP4, TRMT112, CHP1, TIMM17A, PLAA, PTP4A1, KLHL42, CENPH, DCPS, STK17B, ZMYND8, ZW10, ARFGEF2, DERA, AP1S1, RBMS2, CHST8, EIF4E2, CWF19L1, ETV5, PEAK1, ARMC8, HOXB2, MSANTD3, SRD5A1, PSRC1, MCM6, COQ2, RSPH14, HACD2, TSN, TTI1, PIGA, MRPL13, CEP192, ADK, ZGRF1, SEC11C, ATP1B1, CCDC167, GJC1, PCNA, NVL, XPO7, LRP11, MTFP1, EIPR1, TIMM10, KIF2C, HYCC1, DNAJC21, MCM8, NUCLEOLIN, PSMA2, NMD3, CHCHD5, CLTA, GTF3C4, PDP2, FOSB, RBM14-RBM4, HSPE1, PTS, MMS22L, DDIAS, DENND3, NUFIP1, WARS1, ZCCHC17, PDS5A, PRH1, NUS1, LRATD2, KBTBD2, MGAT4C, HSP90AA1, C19orf53, COPS8, TMEM141, AP1G1, MRPS34, GGNBP2, DLGAP5, IPO9, ZMIZ1, MIS18A, DDAH1, RPL39L, FSBP, TMED2, ATF4, PHACTR4, PRPS1, ADAM10, ZNF66, JADE1, PLXNA4, LPP, NSD2, GPCPD1, FABP5, DDI2, HPRT1, JADE3, B3GALNT1, SRSF4, KLF10, CUL1, ANGPT2, HIRIP3, SLC25A32, BTG3, RFC5, CDK1, RPUSD2, SRSF7, PSMA1, MAIP1, TXN, PNMA1, DDX21, SYT16, TMEM126A, NEK2, SMC4, IPO5, TMSB4X, KIF11, PNO1, ORC6, BCAR3, PARN, MRPL58, DHX9, CCDC77, TICAM2, CDC6, EHD4, NABP2, MCTP1, CDCA7, PHF7, PLEKHB2, MTRFR, NANP, FDX1, CCNA2, GOT2, PPP2CA, RAB7A, NOP16, TRAF3IP3, SMURF2, TRIM21, ST3GAL6, AHCTF1, RPF2, UBXN8, MYRF, SKA3, BMAL2, LSM2, HAX1, TAF15, HSPE1-MOB4, CHAF1A, PINX1, POSTN, MYBL2, WDHD1, CDCA4, SLC39A8, GATC, ACTL6A, HMMR, RAD23A, FERMT2, MAP3K5, ERH, BZW1, SPRYD7, ZNF670, CALD1, IFT22, TMEM256, KIF9, PIK3CB, ATL3, SH2D4A, MYBL1, DTL, PARK7, CIAO2B, POLR1E, MMACHC, BORA, CSTF3, ZNF311, PHF5A, USP10, MCMBP, POLR2J, TIGAR, CNTN6, ORC2, TRIP13, CENPW, STK35, ENOPH1, RRM1, MICOS10, NFIC, MAPK1, PRC1, ABRACL, PGM3, RIOK1, F13A1, RANBP1, FOXK2, MTRR, SNRPC, SDE2, TMEM54, CCNH, EIF3G, TMED7-TICAM2, STRAP, TMX1, SMC1A, SRGN, SELENOH, UBE2L3, GPRASP2, SLC38A1, ASAP2, FBL, PDCD5, PARP1, DGKH, RAB3GAP1, RNF185, CHAF1B, KARS1, GRPEL1, SRRM1, FCF1, CHEK2, SIX1, DMAC2, BZW2, SCCPDH, SLC4A1AP, LEMD3, KCMF1, RSU1, MAPKAP1, ACOT9, TRH, TYMS, TAF1A, C9orf40, MPP7, C1GALT1, HNRNPAB, PIGK, STK4, HMGN2, PDSS1, BICC1, CDKN3, TMEM177, PSPC1, ZSCAN25, GNPNAT1, PHF23, TAF1B, POLA2, UGDH, CASK, PDCD2, BUD31, HEATR3, CEP78, HAUS8, CENPK, ARPC3, HNRNPA2B1, MAML2, KCTD14, DPY19L1, GPATCH11, SNRPA1, LRR1, MSH6, RAD18, GPATCH8, MPHOSPH9, PSD2, MED6, BST1, PSMC2, GCLM, ABCB10, UBE2Q1, WDR45B, FKBP1A, MOCS3, SPCS3, AMPD3, CCT5, EEF1E1, SCNM1, NUDT10, NCAPG2, SETMAR, SSR3, ETF1, DBF4, VDAC3, COP1, INCENP, GNA12, MCCC2, UCHL3, RIOX1, MRPL15, PAFAH1B2, MIS18BP1, PRR15, EEF1AKMT2, ADNP2, MND1, ACTR3, MRPS23, DCLRE1A, MRPL20, UBA6, DDX52, PBK, HMGA1, VIM, TBP, RNASEH2B, SCO1, HNRNPUL1, RBPJ, MBOAT1, ZNF398, USP31, CHD1, AAGAB
Column: elife-76649-supp1.xlsx-18_FILT-0_2-cluster-10-gene_name

Paper: PMC9377800 (part 8 of 8)
